Paper: PMC13634080
Gene lists read by software from the paper's tables and supplementary files (Rummagene). Names were converted to human gene symbols, whatever the organism studied; row order is not kept.

Column: mmc4.pdf-0-Gene_Symbol
Genes (6): ADD3, GLIPR1L2, SIRPA, SIRPB1, TGFB2, XPNPEP1
